Paper: PMC8008633
Gene lists read by software from the paper's tables and supplementary files (Rummagene). Names were converted to human gene symbols, whatever the organism studied; row order is not kept.

Column: 12943_2021_1349_MOESM1_ESM.docx-0-Both_up-regulated_in_exRNA_and_tissue_1
Caption: circulating emRNAs were first illustrated. The workflow of the study is summarized in Fig. **1**  Additional file 1: Figure S1. Quality control of exosomes isolation. Figure S2. Identificationc the existing forms of circulating emRNAs. Figure S3. Selection of potential diagnostic exosomes mRNA in the LASSO model. Figure S4. Optimized detection strategy for the detection of 13 PCa-associated emRNAs. Figure S5. Scatter plots of emRNA expression validation. Figure S6. Testing of previous reported reference genes. Figure S7. Standard curve generated with real-time quantitative PCR. Figure S8. Established the subtype signatures for the detection of PCa. Figure S9. EmRNAs are derived from PCa and then released into the cell culture medium or circulation by packing into exosomes. Figure S10. The potential biological function of the emRNAs. Table S1. The list of dysregulated transcripts with varied expression between tissue and serum exosomes. Table S2. The list of primers and probes. Table S3. The list of upregulated emRNA in PCa. Table S4. Diagnosis performance of emRNAs. Table S5. Demographics of PCa patients and control participants for QC of exosome isolation. Table S6. Demographics of PCa patients and control participants for RNA-seq of their serum exosome. Table S7. Demographcs of PCa patients and control participants for dysregulated emRNAs validation. Table S8. Demographics of PCa patients and control participants for TaqMan qPCR testing. Table S9. Diagnosis performance of emRNAs in different PSA group. Table S10. Diagnosis performance of emRNAs in different ages. Table S11. Diagnosis performance of emRNAs in differentiating BPH and PCa with GS 6 from PCa with GS ≥7. Identification the existing forms of circulating emRNAs. Optimized detection strategy for the detection of 13 PCa-associated emRNAs. Established the subtype signatures for the detection of PCa. Correlation analysis between emRNAs and the grade of PCa aggressiveness. The source of circulating emRNAs. The potential importance of the emRNAs. Methods
Genes (115): NTRK3, GPRC5B, PRRC1, AMOTL1, ZCCHC3, GRIK4, DST, STOM, GALNT7, ARLN, TECPR2, AMER2, DCBLD1, MAVS, TCAF1, SHROOM3, SERPINB9, RBFOX2, PARP4, ANKRD12, HSPA12A, GNG2, VASP, FZD4, RGCC, DCC, USP9Y, H2BC15, TSR2, RGS10, EHD3, DNAJC10, USP17L20, DNAJB7, PLEKHA2, WASL, ACSS3, PRKD3, FAM186A, TLE5, PLA2G12A, TAF4B, ONECUT2, PEAK1, RIMKLA, TTLL12, TOMM5, SLC1A2, RARS1, EIF2S2, GRK5, AKR1B1, KIF1B, IL17RD, AR, MYL6, FERMT1, ANKRD27, HK2, TIGD2, MAPKAPK5, ZNF605, EIF2D, CEBPD, PMPCA, MYO18A, GORASP2, RNF157, LDHB, NEURL1, ID2, EIF5AL1, PTPN14, RAB6C, SEMA3A, PDLIM5, ZFHX4, ZNF891, FOXF1, SHROOM4, AKR1C1, ZDHHC21, AKAP6, UQCRH, KNOP1, SMOC1, NACAD, DCBLD2, DPYD, DYSF, PKD2, AGO3, TRABD2B, CSRNP2, PTRH2, SLC9A2, LRATD2, INTS6, RHOF, ATP1B2, ATP1A4, NAP1L5, SEC31A, BRI3, WFDC1, PCIF1, TMEM200C, ITGA1, SERPINB1, RPL6, MECP2, TLR3, FREM2, CHDH, OR2B6

Column: 12943_2021_1349_MOESM1_ESM.docx-2-gene_name
Genes (278): ARPC2, PARP8, ADGRE1, SPG21, RASSF2, RALB, GRK5, BMP2K, FGL2, EHD1, CHD4, OSTF1, MINDY3, EWSR1, IWS1, ARF1, FCN1, TMEM165, UBXN2B, TCF25, CHMP5, ABLIM1, SEMA4D, YTHDF1, PLA2G12A, ATM, TOMM7, JARID2, CD68, DNAJA1, PMPCA, NIPBL, COX7C, SPOPL, DOCK2, SNRPN, HCLS1, THAP5, NCF4, PLEKHA2, BIN2, PLEK, YWHAQ, PARK7, USP4, TPM4, USP9Y, WDR83OS, CYB5R4, SYK, PSMD2, MICOS10, SRP72, UBE2Q2, MAX, CEBPD, CDC42, NOLC1, DNAJC16, RPS24, CCDC7, TMEM250, RNF157, RAN, RASSF5, EVL, DYNLRB1, NDUFB9, TMEM9B, VASP, RPL29, UBE2L6, PARP4, CD82, DUSP3, DPH3, TERF2, FAM228B, AKR1B1, PCIF1, MAK16, SCLT1, MYL6, GOLGA7, VOPP1, ITPRID2, UBE2V1, HNRNPM, DNAJC8, HK2, ANKRD27, ACBD5, RPS11, RGS10, ITK, VPS37B, MAPK1IP1L, ERCC6L2, EEF1D, IQGAP2, APEX1, TTLL12, PLIN3, RPS15A, NAP1L1, PRKAA1, CNN2, TSR2, C3orf38, PRKD3, ARHGEF6, CNTRL, CYLD, GPBP1, RARS1, ZMAT3, SRSF2, PHF20L1, CX3CR1, BRI3, DROSHA, CLIC1, NRIP1, RPL9, RPL41, VPS4B, USP24, BIRC3, PPP6C, MAP3K1, COPS9, KLRB1, HNRNPC, CALHM2, PDE7A, ATP9B, KCNA3, PKM, IL32, TCAF1, PARVG, DOK2, TOMM5, COPS6, TECPR2, RECQL, RAB32, MRPS18B, ARAP2, SLC30A5, STK4, TXK, TADA3, DAP, TUT7, KAT6A, TARDBP, RPL18, TMEM50A, PRRC1, USP10, NKIRAS2, RNF144B, HSDL2, H2AZ1, TYROBP, PPM1B, TOX4, PRELID1, PDGFA, PFDN5, SAV1, PACSIN2, ST3GAL1, LDHB, SNRNP40, TMSB4X, ZFAND1, GORASP2, AASDHPPT, VAMP8, LAMTOR1, RPL26, VPS13C, SCIMP, ARHGAP15, MCTP1, DYNLT1, QTMAN, PFKL, HDAC3, GNAS, CD96, TXNIP, SGF29, SKI, RIPOR2, FYB1, ITGAX, RABAC1, MX2, ZC3H7B, FBXW7, B2M, LYZ, MAPRE2, RELA, DENND2D, GNG2, RNF145, CYBB, WASHC3, AP1S2, SEC31A, EIF2S2, COMMD6, RPL17, RGCC, CLK1, MAPKAPK2, CTSS, ARHGAP26, KANSL3, SLA, LSG1, TAF1, POLR2K, ATP6V0E1, SLC6A6, PRUNE1, CYTIP, NSA2, HSD17B11, PARL, PIP4P2, RPL15, COP1, ANKRD12, TLE5, HNRNPH2, C14orf119, GTPBP1, CERT1, GLUD1, EHD3, MECP2, KDM2A, DPYD, IL7R, PPT1, YWHAZ, GNLY, EMB, RAB6A, RTRAF, LRBA, NCF2, ID2, PIP5K1A, MGAT5, UQCRH, ANKRD44, CRBN, CCT8, CHCHD2, CIB1, SEC16A, RHOF, RNF130, EIF2D, COG3, CSGALNACT2, NOL8, PSMB3, LMO2, NDUFB4, SUDS3, RNF13

Column: 12943_2021_1349_MOESM1_ESM.docx-3-Variables
Genes (6): IL32, NCF2, PDGFA, CDC42, SRSF2, MAX
